Source: Rummagene, which extracts columns of genes from supplementary tables. Genes are given as human symbols even where the study used another organism, and not in the table's order.

Genes (10): AP3B1, BLOC1S3, BLOC1S6, CACNA1F, DTNBP1, EDNRB, EPG5, GPR143, LRMDA, SLC38A8
Column: JCLA-35-e23647-s001.docx-1-Gene
Caption: contained the entire coding regions and the flanking introns of the TYR gene (Table **S1**)  Table S1‐S2  Click here for additional data file

Genes (11): HERC2, HPS1, HPS3, HPS4, HPS5, HPS6, KIT, LYST, MC1R, MITF, MYO5A
Column: JCLA-35-e23647-s001.docx-1-Gene_1
Caption: contained the entire coding regions and the flanking introns of the TYR gene (Table **S1**)  Table S1‐S2  Click here for additional data file

Genes (9): OCA2, PAX6, RAB27A, SLC24A5, SLC38A8, SLC45A2, SNAI2, TYR, TYRP1
Column: JCLA-35-e23647-s001.docx-1-Gene_2
Caption: contained the entire coding regions and the flanking introns of the TYR gene (Table **S1**)  Table S1‐S2  Click here for additional data file

Paper: PMC7891544
